Paper: PMC1533831
Gene lists read by software from the paper's tables and supplementary files (Rummagene). Names were converted to human gene symbols, whatever the organism studied; row order is not kept.

Column: 1477-7827-4-35.nxml--Unnamed_8
Caption: The results of the **3**  RNA expression. Results of RNA expression for the 37 genes. Nine genes are analysed by both Northern and comparative RT-PCR. For comparative RT-PCR the regulation was determined using cDNA dilutions from control cells and FSH treated cells as in Figure 1 and 2. In the Table, C = FSH corresponds to non regulated genes by FSH, FSH>C corresponds to up-regulated genes and C>FSH corresponds to down-regulated genes. NI corresponds to Non Interpretable, 0 corresponds to no signal. * these genes gave no signals during macro-array screening and thus were not controlled by NorthernACTA2ACTG1AKR1C3ANXA5ATP6CAPNS1CCT3CLUCol4A5COX IICYP11A1GPX3HP1BP3HSD3B1INPP1MATR3NACANADH1PDX2porcine endogenous retrovirus perv-MSLRP515ASCAPSCARB1SLC25A6THBS1TNCVG5QVIMNewunknown
Genes (31): ACTA2, ACTG1, AGGF1, AKR1C3, ANXA5, ARF1, CAPNS1, CCT3, CYP11A1, DHCR7, FDPS, GPX3, GYG1, HP1BP3, HSD3B1, INPP1, MATR3, MT-ATP6, NACA, PSMC6, RPS15A, SCAP, SCARB1, SF3A3, SLC25A6, SMC3, THBS1, TNC, UBAP2, UBE2E2, VIM

Column: 1477-7827-4-35.nxml--putative_identification
Genes (22): ACTA2, ACTG1, AGGF1, AKR1C3, ANXA5, CAPNS1, CCT3, CLU, CYP11A1, GPX3, HP1BP3, HSD3B1, INPP1, MATR3, MT-ATP6, NACA, SCAP, SCARB1, SLC25A6, THBS1, TNC, VIM
